Paper: PMC7206756
Gene lists read by software from the paper's tables and supplementary files (Rummagene). Names were converted to human gene symbols, whatever the organism studied; row order is not kept.

Column: 13075_2020_2196_MOESM1_ESM.xlsx-File_1-Gene_name
Caption: validation phase, selection of target peptides for proteins quantification was performed using the Skyline 4.**1**  Additional file 1. MRM transitions used for the selected proteins analysis. This table shows the selected proteins/peptides for validation and the instrumental parameters used for peptide monitoring. Peptides highlighted in bold were used as the quantitative reference whereas the remaining peptides were used as qualitative references
Genes (13): APCS, APOD, COX6B1, DDX55, EIF3L, EYA3, HSD17B12, PCM1, PPID, RPS23, SERPINB1, TSFM, UCHL1
